Paper: PMC11603133
Gene lists read by software from the paper's tables and supplementary files (Rummagene). Names were converted to human gene symbols, whatever the organism studied; row order is not kept.

Column: 41537_2024_532_MOESM1_ESM.pdf-0-Risk_Gene
Genes (21): ADAMTSL3, AGAP1, ANK3, CACNA1C, CNTNAP2, CYFIP1, DGCR8, DIPK1A, DLX1, DTNBP1, ERBB4, FMR1, GRIN1, GRIN3A, HTR2A, JAZF1, KCNH2, MAP2, MAPK3, MDGA1, MTHFR

Column: 41537_2024_532_MOESM1_ESM.pdf-1-MYO18B
Genes (19): NDE1, NRG1, NRXN1, OLIG2, OPCML, ORMDL3, PLAA, PRKN, PRSS16, RGS4, RPL5, SEMA3C, SHOX, SLC18A1, SRR, TBX6, TCF4, TPH1, TSNAX

Column: 41537_2024_532_MOESM1_ESM.pdf-2-Genes_1
Genes (29): AGTPBP1, AKAP9, APP, ATF7IP, DCTN1, DPYSL2, DST, DYNC1H1, EEF2, FBXO41, GNB1, GSK3B, ITSN1, KALRN, KIF3C, MACF1, MAP1A, MYT1L, OLFM1, PDE4B, PPM1E, SPARCL1, SPTAN1, SPTBN1, SYNE1, TNIK, TNKS, TRIO, ZNF365
